Paper: PMC12630928
Source: Rummagene, which extracts columns of genes from supplementary tables. Genes are given as human symbols even where the study used another organism, and not in the table's order.

Column: 41467_2025_65164_MOESM5_ESM.xlsx-Supplementary_Data_3-Supplementary_Data_3_The_gene_lists_for_each_panel
Genes (551): LIG3, SOCS1, CD79B, NPM1, SDHB, STAT1, SMARCA4, IRF2, IFNGR2, CDA, PTEN, TSC1, PRDM1, EWSR1, SMARCA2, CYP17A1, CBFB, NF1, SOS1, NSD3, MAP3K13, MAPK1, PPP2R1A, H2BC5, RAD51D, H3C6, CDC42, INSR, NTRK1, PIK3R2, GNA13, SERPINB4, KMT2C, PDGFRB, HRAS, H3C2, BTG1, MTAP, TMPRSS2, VEGFB, FGA, DIS3, GREM1, FGFR1, ERBB4, FANCI, BUB1B, MEF2B, BCL2, FLT4, CD274, PIK3C2B, AURKA, ACTL6A, LMO1, NFE2L2, PAK3, BRIP1, IKZF1, MDM2, DPYD, IGF2, NOTCH2, ZNF703, XBP1, ATRX, SPEN, EZR, DDR1, FOXL2, NFE2L1, CRKL, EPCAM, H3-4, TP53, PTPRD, EML4, HLA-B, GEN1, ATR, IDH1, NCOR1, SMARCC1, XPC, NUP93, CDKN1C, AR, HUWE1, TYRO3, IRS2, TET2, TFG, XRCC1, ALK, H3-3B, STING1, GATA6, SMARCC2, NOTCH4, LATS1, NTHL1, NRG1, GATA3, HDAC1, RICTOR, MUC16, RPS6KA3, HNF1B, MSH3, DDX3X, DICER1, SMARCE1, FLT3, TSHR, CHEK2, SOX9, HOXB13, CD70, EPHA7, FGFR4, ETV1, TP63, VTCN1, CDKN2B, RSPO2, QKI, FLT1, CDKN1A, CDK8, XPA, MAP3K1, PALB2, MITF, MCL1, PGR, POLE, AXIN2, STAT6, ATG7, SYK, PAK5, STAT5B, FGFR2, KDM5A, CCND1, CEBPA, BRD4, SMAD4, H3C10, JAK1, CIITA, NFKBIA, PTPRO, JAK2, IGFN1, PRSS1, DNMT3A, JUN, CFHR1, ERG, MAF, CHEK1, GGH, HDAC2, BTK, APLNR, SPOP, PBRM1, PTPN11, FOXO1, RNF43, SOX2, ACTL6B, BMPR1A, TIPARP, STAT2, FBXW7, RET, ARID1B, DOT1L, ZNF217, PDGFRA, KRAS, CTNNA1, PDCD1LG2, SOX10, STAG2, PIK3CG, PMS1, CYP19A1, FAS, SH2D1A, XRCC2, EZH2, SDHAF2, GRM3, FGF6, CSF1R, APC, THADA, HNF1A, SMAD2, EMSY, ERCC4, ERBB2, RPTOR, BCL2L2, CD79A, POLD1, PIM1, TCF7L2, TEK, FYN, EPHB1, RAD51B, EPHA5, PIGR, TET1, MSH6, STAT4, TBX3, PARP3, CCND3, PIK3C2G, FANCD2, BCL6, NTRK2, MUTYH, CBR3, CFH, BCL2L1, FANCA, GSTM1, MSH2, AKT3, IL6R, SRC, NKX3-1, RAD17, HLA-A, PIK3CA, SMARCB1, PRKDC, MERTK, GATA4, RAC2, MYC, RAF1, SERPINB3, PHOX2B, STK11, FUBP1, RHOA, SBDS, SDHD, ASXL1, IRF4, RXRA, GATA2, STAT5A, FGF3, LRMDA, GNAS, H3C1, CBL, CSF3R, WNT7B, DYNC2H1, TMEM127, RB1, CUL3, FAT1, MST1R, NTRK3, MAP2K2, FH, MAP2K1, ID3, H3C4, PIK3C3, IGF1R, FZR1, SMO, PARP2, SLCO1B1, NKX2-1, SNCAIP, PLCG2, ERCC3, TSC2, B2M, SGK1, TNFSF11, SUFU, TNFAIP3, ESR1, FGFR3, CHD4, CTNNB1, SDHA, MEN1, IKBKE, KEAP1, FANCF, BRCA2, PLK1, NBN, GABRA6, YAP1, ALDH2, CD74, AXL, MYD88, H1-2, AMER1, KLHL6, CHD2, PTPRB, AXIN1, REL, GLI1, CTLA4, P2RY8, ADH1B, JAK3, CREBBP, SMAD3, MTHFR, TNFRSF11A, EP300, MPL, NSD2, NRAS, BAP1, SETD2, MAPK3, IL7R, SLX4, CARD11, ARFRP1, PARP1, FGF10, KDM6A, H3C13, GNAQ, RAD54L, LYN, CDC73, FGF12, FANCG, CDKN2A, ETV4, DNMT1, A2M, KIT, BIRC3, DAXX, CTCF, ALOX12B, H3C12, BCORL1, KDM5C, SDHC, MED12, RECQL4, UGT1A1, PRKN, CASP8, IFNGR1, WRN, ABCB1, GNA11, SRSF2, SUZ12, CDKN2C, GSTT1, MAP2K4, EXT1, PAX5, ROS1, EXT2, LRP1B, TPMT, VHL, DHFR, ARAF, ATG2A, ARID1A, RAD52, BCL10, FLCN, ERBB3, EGFR, ABRAXAS1, XIAP, MET, EPHA3, BARD1, EPHA2, PPARG, TERT, CRLF2, MKNK1, HSD3B1, BRAF, DAPK1, FANCL, INHBA, FOXA1, MTOR, IL6ST, CDK6, PMS2, PAX8, LATS2, FGF19, SDC4, STAT3, VEGFA, EPAS1, BRCA1, RUNX1, CDH1, GATA1, FAT4, FGF14, TNFRSF14, NT5C2, MYCN, MLH1, RHEB, WNT10B, FAT2, PIK3CB, CCNE1, NOTCH3, BCL2L11, PTCH1, MAX, CYP2D6, WAS, IRS1, PRKCI, RAD21, BTG2, PRKAR1A, NUTM1, ARID5B, CCN6, AKT1, PDK1, H3C11, NAT1, MRE11, TOP2A, FGF23, ERCC2, NSD1, YES1, GSK3B, ARID2, SLC34A2, KEL, EED, PDCD1, HLA-C, SOX17, FANCC, WT1, RRM1, MYB, PREX2, WNT10A, H3C3, CDKN1B, CYLD, ACVR2A, FAT3, ERCC1, H3C8, RELA, RBM10, TYMS, RAD51, SOD2, UMPS, POLR2A, MDM4, RAD50, DDR2, BLM, TENT5C, FGF4, H3-5, CYP2C19, HGF, RAD51C, INPP4B, RARA, ABL1, CXCR4, KDR, ACVR1B, SMARCA1, ERCC5, GRIN2A, BCOR, GSTP1, IGF1, NOTCH1, TOP1, PTK2, SF3B1, BAK1, RAC1, CCND2, BRD7, SPTA1, TRAF7, CDK12, MYCL, EPHB4, SMARCD1, TGFBR1, FANCM, ATG13, FANCE, PDE4D, AURKB, TGFBR2, U2AF1, ERRFI1, PIK3R1, PAK1, FOXP1, CUL4A, HLA-DQB1, ATM, CALR, CYP2E1, AKT2, LTK, IDH2, KLF4, CYP2C8, NQO1, H3-3A, CDK4, NF2, XPO1, CIC

Column: 41467_2025_65164_MOESM5_ESM.xlsx-Supplementary_Data_3-Unnamed_1
Genes (132): H3-3A, KRAS, MDM4, PIK3CB, PTEN, RGPD3, ATM, MET, NF1, FUBP1, AKT2, CBL, PTCH1, MPL, NTRK1, AKT1, SMARCE1, DDR2, DNMT3A, BCL2L11, KLF4, IDH1, CHEK2, NOTCH1, TSC2, MAPK1, PDGFRA, RICTOR, VEGFB, STAT6, KDM5A, PTPN11, FLT4, NR3C1, FAT1, CTNNB1, RB1, CDKN2C, SMAD4, H3C3, NRAS, HNF1A, FGF4, CDK6, PLCG1, ARAF, NTRK3, HRAS, STAG2, NAB2, PMS2, MSH6, MLH1, CDKN2B, SDHA, JAK2, PIK3R1, ROS1, B2M, RAF1, POLR2A, HMCN1, ERBB4, TP53, TERT, MYB, IRS2, KDR, H3C2, ALK, BRCA1, FGFR4, MAP2K1, PIK3CA, DAXX, FGFR3, FGFR1, EGFR, NTRK2, VHL, TSC1, CIC, MDM2, NF2, SMO, DICER1, VEGFA, IDH2, MSH2, BRAF, FBXW7, SMARCB1, DDX3X, CCND2, APC, MYC, USP8, FGFR2, SRC, JAK1, ESR1, BCOR, MGMT, ERBB2, CDKN2A, MYCN, YAP1, PPM1D, FLT1, ARID2, GNA11, FLT3, HDAC4, PDGFRB, KIT, AR, POLE, MTOR, CDK4, RELA, SETD2, MEN1, GNAS, EPCAM, ATRX, SMARCA4, BRCA2, ERBB3, TRAF7, GNAQ, ACVR1, RET

Column: 41467_2025_65164_MOESM5_ESM.xlsx-Supplementary_Data_3-Unnamed_2
Genes (349): TTYH3, ZFTA, MAP2K2, MPL, GLI1, KDM6A, CDKN2C, DMD, FAT1, DAXX, KDM5B, SHOC2, ATM, ARID2, XRCC2, MDM2, PRKCA, MYB, SLC35A2, CCND2, SGK1, GNA11, RAD51, CIC, PRKAR1B, COQ6, CTNNB1, ERCC4, H3C3, NFKBIA, GLI3, CCND1, CCM2, GPC3, HDAC1, KMT2A, ARAF, PIK3CD, SLX4, TACC1, SDHAF2, TSC1, CDKN1B, TACC3, GNAS, PPM1D, ACVR1, GPR161, SMARCA4, SMARCB1, JAK2, SNCAIP, PRDM1, DGCR8, NOTCH1, FBXW7, TET1, KMT2D, KLF4, PIK3C2B, FANCI, NT5E, MSH6, EED, PDCD1, MSH2, TTYH1, ESR1, EP300, RAD54L, EZH2, RAD52, PIK3CA, CREBBP, IDH3A, AIP, APC, AVIL, HEY1, FANCD2, ERCC1, EGFR, KCNJ14, CSF1R, YAP1, NTRK2, NCOA2, PRKAR1A, POLH, KRIT1, NOTCH4, XPA, NF2, FANCA, RB1, PLAG1, BTK, DDB2, KDR, NAB2, JAK1, FGF4, RAD51D, QKI, TRAF7, PARP1, VEGFB, MUC16, MYBL1, ERCC6, TRIM28, PMS1, FANCM, RAD51C, PIK3C2G, MEN1, KRAS, GNAQ, KCNJ5, NOTCH3, ERCC3, OTX2, EZH1, FGFR2, XPC, FOXO1, NF1, BCORL1, SYK, FOXO3, H3C6, EPCAM, RAD50, KDM5C, DEPDC5, SMARCD1, USP48, CHEK1, POT1, BAP1, PTEN, ERCC5, NPRL2, SRC, PDGFRA, CACNG6, SF3B1, TTYH2, USP8, PMS2, HRAS, PIK3CG, ERBB4, DLST, BARD1, RELA, PHOX2B, BRAF, PIM1, PIK3R3, LYST, TP73, ARID1B, PDGFRB, CD79A, FGFR3, MAP2K1, VEGFC, RIT1, POLD1, MN1, HDAC4, PRKACA, STAG2, FLT4, MDM4, BUB1B, ALK, FGFR4, SMARCA2, BCL2L11, POLR2A, KDM5A, H3-3B, MAPK1, SUFU, PALB2, IDH3B, DYNC2H1, ARID1A, LRP1B, ERBB3, TET2, FLT1, AKT2, CDH23, DROSHA, PTCH1, ERCC8, KIT, MYCN, DNMT3A, SDHA, ATRX, ID2, BLM, LATS2, WWTR1, SMARCC1, KMT2B, GLI2, SMARCE1, USF3, PBRM1, SMAD4, PTCH2, RECQL4, LZTR1, ERBB2, IDH2, HDAC9, HNF1A, NDRG4, BRIP1, TSC2, VHL, SDHB, MAX, HMCN1, MYOD1, TP53, PIK3R1, DNMT3B, JMJD1C, EWSR1, TERT, CDK12, MYCL, NRG1, CHEK2, SDHD, SETD2, H3C2, MSH3, SLC44A1, STAT6, MYC, SUZ12, PRDM6, MUTYH, MTAP, PDCD10, ATR, NTRK1, MYD88, NBN, XRCC1, DICER1, MTOR, MLH1, FLT3, CDK6, CD79B, RET, STAT3, WWP1, CDKN2B, FANCB, RAD51B, CDKN2A, SDHC, NR3C1, MRE11, TMEM127, CSNK2B, POLE, AKT1, FUS, PTPN11, NOTCH2, VEGFA, LATS1, AURKA, EIF1AX, PLCG1, CBL, BRCA2, SOS1, FLCN, SLC38A4, RAF1, BRCA1, B2M, DDR2, KIAA1549, PLCB4, MET, SHH, NSD1, STK11, FANCC, PATZ1, FANCG, CD274, KMT2C, BCL2, CDK4, HDAC2, KDM6B, PIK3R2, ZC3H13, SLC25A11, PIM2, MALT1, H3C12, WRN, SMO, BCOR, FANCL, B4GALNT1, SMARCC2, PRKACB, FUBP1, ERCC2, PIK3CB, ROS1, NPRL3, SMARCAL1, CABLES1, DDX3X, IDH1, H3-3A, FOXO4, NRAS, KBTBD4, NTRK3, FGFR1, ELP1, AKT3, SEC23B, FANCE, H3C1, CDH1, IRS2, POLQ, SMARCA1, FH, H3C8, RICTOR

Column: 41467_2025_65164_MOESM6_ESM.xlsx-Figure_3A-Unnamed_1
Genes (50): MTOR, SMARCA4, PDGFRA, DAXX, JAK1, SDHA, DNMT3A, ATM, PIK3CA, RB1, FGFR2, FLT1, POLE, APC, FLT4, IRS2, DICER1, PTEN, CIC, EGFR, BCOR, RICTOR, TP53, BRCA2, MSH2, SETD2, PTPN11, KIT, IDH1, ALK, KDR, ATRX, BRAF, FGFR1, POLR2A, NF1, ERBB2, TSC2, ROS1, FAT1, RET, KDM5A, CDKN2B, TERT, CDKN2A, NOTCH1, GNAS, MSH6, MET, PTCH1

Column: 41467_2025_65164_MOESM6_ESM.xlsx-Figure_3B-Unnamed_1
Genes (50): NF1, SLX4, SPTA1, FAT3, CHD4, HUWE1, NOTCH1, TGFBR2, POLE, ARID1B, CREBBP, THADA, FAT2, WRN, ASXL1, ATM, ARID1A, TP53, FAT1, KRAS, FAT4, PTCH1, CIC, GNAS, TCF7L2, SMARCA2, MSH3, LRP1B, POLD1, GRIN2A, RNF43, BRCA2, QKI, MTOR, PRKDC, PIK3CA, FBXW7, BLM, ATR, ACVR2A, NCOR1, SPEN, MSH6, APC, NOTCH3, KMT2C, ATG2A, EP300, MUC16, SMARCA4

Column: 41467_2025_65164_MOESM6_ESM.xlsx-Figure_3C-Unnamed_1
Genes (50): NF1, IRS2, SMARCA2, RB1, ALK, DAPK1, NTRK1, MDM2, EMSY, NOTCH1, PTEN, A2M, ARID1A, DOT1L, MET, FLT4, ARID1B, HGF, PRKDC, SMARCA4, AXL, CDKN2A, FAT4, MYC, FAT1, CDK4, ERBB4, POLE, EGFR, CIC, KDM5A, FAT3, FAT2, TP53, TERT, PREX2, BLM, RAD21, GLI1, CARD11, EP300, THADA, KMT2C, SMAD4, AXIN2, NCOR1, CDKN2B, LRP1B, MUC16, TET1

Column: 41467_2025_65164_MOESM6_ESM.xlsx-Figure_4D-Unnamed_5
Genes (8): FANCA, ERCC2, FANCD2, ATM, MUTYH, AXIN2, NF1, ATR
